Paper: PMC10876548
Gene lists read by software from the paper's tables and supplementary files (Rummagene). Names were converted to human gene symbols, whatever the organism studied; row order is not kept.

Column: 41416_2023_2535_MOESM5_ESM.docx-0-P2_n_41
Genes (31): ACTG1, AKAP9, ALK, ARHGEF2, ASH1L, ASPSCR1, BCL11A, BRAF, CANT1, CDK6, CREB3L2, EPHA2, H3-3A, KIAA1549, LIFR, MDM4, MET, MLLT11, MNX1, MUC1, MYCN, NTRK1, PIK3C2B, PRCC, RALGDS, RHEB, RNF213, SEPTIN9, SPRR3, TPM3, TRIM24

Column: 41416_2023_2535_MOESM5_ESM.docx-0-P2_n_41_1
Genes (10): CDKN2B, CHEK2, NF2, PRDM1, RB1, SETD2, SMARCB1, TNFAIP3, ZFHX3, ZNRF3

Column: 41416_2023_2535_MOESM5_ESM.docx-0-P3_n_36
Genes (32): ACTG1, AHR, AKAP9, ASPSCR1, BCL11B, BIRC3, BRAF, CANT1, CAT, CCND1, CDK6, CREB3L1, CREB3L2, CTTN, EGFR, EPHA2, FGFR4, GNAS, HNRNPA2B1, JUN, KIAA1549, LMO1, LMO2, MET, MNX1, MYC, NDRG1, NSD1, RHEB, RNF213, SEPTIN9, TRIM24

Column: 41416_2023_2535_MOESM5_ESM.docx-0-P6_n_39
Genes (14): BCL6, CCND2, DLG1, EIF4A2, EIF4G1, ETV5, LPP, MYC, NDRG1, PIK3CA, RFC4, SOX2, SS18L1, TERT

Column: 41416_2023_2535_MOESM5_ESM.docx-0-P6_n_39_1
Genes (25): ATRX, BAP1, DCC, DLC1, GPC3, KDM6A, MAP2K4, MGA, MLH1, MSR1, PAX5, PBRM1, PRDM1, SETD2, SMAD4, SMARCA4, STK11, SUFU, TGFBR2, TNFAIP3, TP53, TP53BP1, TSC1, WRN, ZNF292

Column: 41416_2023_2535_MOESM6_ESM.xlsx-All_CNAs-gene
Genes (748): ABCB1, ABL1, ABL2, ACACA, ACAD8, ACO1, ACSL3, ACSL6, ACTA2, ACTB, ACTG1, ACTG2, ACVR1B, ACVR2A, ADAM10, ADCY1, AFF4, AHR, AKAP9, AKT1, AKT2, ALK, ANAPC15, ANGPTL7, ANK3, ANKRD34A, ANKRD35, ANKS1B, APAF1, APC, AQR, AR, ARAF, ARAP3, ARFGAP3, ARFGEF2, ARG1, ARHGAP26, ARHGAP29, ARHGAP35, ARHGEF12, ARHGEF2, ARHGEF6, ARID1A, ARID1B, ARID2, ARID4B, ARID5B, ARNT, ARSG, ASH1L, ASPM, ASPSCR1, ASXL1, ATF1, ATIC, ATM, ATP6AP2, ATR, ATRX, AXIN1, AXIN2, B2M, B3GALT2, BAP1, BARD1, BAX, BAZ2B, BCL11A, BCL11B, BCL2, BCL3, BCL6, BCL7A, BCL9, BCLAF1, BCOR, BCR, BIRC3, BIVM, BIVM-ERCC5, BLM, BMAL1, BMPR1A, BMPR2, BORA, BPTF, BRAF, BRCA1, BRCA2, BRD3, BRD3OS, BRD4, BRIP1, BRWD1, BTBD18, BTK, BUB1B, BUB1B-PAK6, C12orf43, C17orf78, CAD, CANT1, CARD11, CARM1, CASKIN1, CASP1, CASP10, CASP8, CAT, CBFB, CBL, CBLB, CBLC, CCAR1, CCDC77, CCND1, CCND2, CCND3, CCT5, CD160, CD274, CD79A, CD79B, CDC27, CDC73, CDH1, CDK12, CDK4, CDK6, CDKN1A, CDKN1B, CDKN2A, CDKN2B, CDKN2C, CDX2, CEP290, CEP95, CERCAM, CFAP126, CFAP61, CHCHD7, CHD2, CHD3, CHD4, CHD6, CHD8, CHD9, CHEK2, CHIC2, CHURC1, CHURC1-FNTB, CIC, CIITA, CLASP2, CLCC1, CLOCK, CLSPN, CLSTN1, CLTC, CLTCL1, CMC4, CNBP, CNOT1, CNOT3, COL1A1, COPS2, COX6C, CRBN, CREB3L1, CREB3L2, CREBBP, CRNKL1, CRTC3, CSDE1, CSF1R, CSF3R, CSNK1G3, CSNK2A1, CTCF, CTNNB1, CTNND1, CTTN, CUL1, CUL2, CUL3, CUL4A, CXCR3, CXorf49, CXorf49B, CYLD, DAXX, DCC, DCP2, DDB2, DDR2, DDX3X, DDX5, DEPDC1B, DERL3, DHFR, DHX15, DHX35, DHX9, DICER1, DIPK1A, DIS3, DLC1, DLG1, DNAJB4, DNM2, DNMT3A, DYNC2I2, ECT2L, EEF1A1, EEF1B2, EGFR, EIF1AX, EIF2AK3, EIF4A2, EIF4G1, EIF4G3, ELF1, ELF3, ELF4, ENDOV, EP300, EPHA1, EPHA2, EPHB2, ERBB2, ERBB3, ERBB4, ERCC2, ERCC3, ERCC4, ERCC5, ESR1, ETFRF1, ETV5, ETV6, EVI2A, EVI2B, EWSR1, EXT1, EXT2, EZH2, F8, F8A1, F8A2, F8A3, FAF1, FAM20A, FANCA, FANCC, FANCD2, FANCD2OS, FANCE, FANCF, FANCG, FAS, FAT1, FAT2, FBXO11, FBXW7, FCRL4, FGFR1, FGFR2, FGFR3, FGFR4, FH, FIP1L1, FKBP5, FLCN, FLT3, FMR1, FN1, FNBP1, FNTB, FOXA1, FOXA2, FOXL2, FOXO1, FOXP1, FRG1, FUBP1, FUS, FXR1, G3BP2, GARIN6, GATA1, GATA2, GATA3, GCNA, GJB1, GJB2, GLE1, GNA11, GNA13, GNAI1, GNAQ, GNAS, GNG2, GOLGA5, GP1BB, GPC3, GPHRA, GPS2, GPSM2, GPX2, H2AB1, H2AB2, H2AB3, H3-3A, H3C2, HCFC1, HDAC2, HDAC3, HDAC9, HGF, HJV, HLF, HNF1A, HNRNPA2B1, HOOK3, HRAS, HS3ST5, HSP90AA1, HSP90AB1, HSPA8, IDH1, IDH2, IGF2R, IGFBP7, IL18BP, IL6ST, IL7R, ING1, ING2, INPP4A, INPP4B, INPPL1, INSRR, IREB2, IRF1, IRF2, IRF7, IRS2, ITGA10, ITGA9, ITGB1BP2, ITSN1, JAK3, JUN, KANSL1, KAT6B, KCNMB3, KDM5A, KDM5C, KDM6A, KDR, KEAP1, KIAA1549, KIF5B, KIT, KLC3, KLF4, KLF6, KLLN, KRAS, LAMTOR1, LCP1, LDHA, LENG1, LIFR, LIMA1, LIX1L, LMO1, LMO2, LOC101059915, LOC102724594, LPAR6, LPP, LRP1B, LRP6, LRPPRC, LRTOMT, LZTS1, MACF1, MAD1L1, MAGI2, MAP2K1, MAP2K2, MAP2K4, MAP3K1, MAP3K4, MAP4K1, MAP4K3, MAX, MBD5, MCC, MCM3, MCM8, MDM2, MDM4, MECOM, MED12, MED17, MED23, MEF2C, MEN1, MET, MFNG, MFSD11, MGA, MGMT, MIEN1, MITF, MKRN2, MLH1, MLH3, MLLT11, MMP2, MNX1, MPL, MRTFA, MSH2, MSH3, MSH6, MSR1, MTCP1, MTOR, MUC1, MUTYH, MYB, MYC, MYCN, MYD88, MYH10, MYH11, MYH14, MYH9, MZT1, NAB2, NAP1L1, NBN, NBPF10, NBPF11, NBPF12, NBPF20, NBPF8, NBPF9, NCK1, NCKAP1, NCOA2, NCOR1, NCOR2, NDE1, NDRG1, NEDD4L, NF1, NF2, NFATC4, NFE2L2, NFIB, NONO, NR2F2, NR4A2, NRAS, NSD1, NSD2, NSD3, NTN4, NTRK1, NTRK2, NUDT17, NUMA1, NUP107, NUP214, NUP93, NUP98, ODF2, OGT, OMG, OPCML, ORC4, ORMDL1, PAK6, PALB2, PAX5, PBRM1, PCBP1, PCID2, PCSK6, PDCD1LG2, PDE4DIP, PDGFRA, PDGFRL, PDZK1, PER1, PEX11B, PGAP2, PGR, PHF6, PHOX2A, PHOX2B, PIAS3, PIBF1, PIK3C2B, PIK3CA, PIK3CB, PIK3CD, PIK3R1, PIK3R2, PIK3R3, PKD1, PLAG1, PLCG1, PLXNA1, PLXNB2, PMS1, POGLUT2, POLR2B, POLR3C, POLR3GL, POU5F1B, PPARG, PPIAL4A, PPIAL4C, PPM1D, PPP2R1A, PPP2R5A, PPP2R5C, PPP6C, PRCC, PRDM1, PRF1, PRKAR1A, PRPF31, PRPF8, PRRX1, PSIP1, PSMD11, PSME3, PTCH1, PTEN, PTGS1, PTPN1, PTPN11, PTPN12, PTPRC, PTPRF, PTPRJ, PTPRU, PURG, QTGAL, RAB15, RAC1, RAD21, RAD23B, RAD51C, RAF1, RALGDS, RASA1, RASA2, RB1, RBBP7, RBBP8, RBM10, RBM5, RBM8A, RBX1, RECQL4, REL, REPS1, RET, RFC4, RHBDD3, RHEB, RHOA, RLIG1, RNF115, RNF213, RNF43, RNF6, ROS1, RPGR, RPL22, RPL5, RPL6, RPN1, RRAS2, RTN4, RTP2, RUNDC3B, RUNX3, SBDS, SCAI, SDHA, SDHAF2, SDHB, SDHC, SDHD, SEC22B, SEC24D, SEC31A, SELENOH, SEMA3F, SEPTIN5, SEPTIN9, SET, SETBP1, SETD2, SETD6, SETDB1, SF3A3, SF3B1, SFPQ, SGSM3, SH2D2A, SIN3A, SLC16A6, SLC27A4, SLC67A1, SMAD2, SMAD3, SMAD4, SMARCA1, SMARCA4, SMARCB1, SMC1A, SMO, SNAPC5, SOCS1, SOS1, SOS2, SOX17, SOX2, SOX9, SPOP, SPRR3, SPTAN1, SRC, SRGAP1, SRGAP3, SRSF2, SS18L1, STAG1, STAG2, STARD13, STAT6, STIP1, STK11, SUFU, SUPT4H1, SUZ12, SYK, SYN1, SYNE1, TAF1, TAL2, TAOK2, TAS2R41, TAS2R60, TBCD, TBL1XR1, TBX3, TCEA1, TCF12, TCF4, TCF7L2, TENT5C, TERT, TESK2, TET2, TFDP1, TFDP2, TFE3, TFEB, TFPT, TFRC, TGFBR2, THAP9, THRAP3, TIMM29, TIMP1, TJP1, TJP2, TMEM127, TMX2, TNFAIP3, TNFRSF14, TOE1, TOM1, TOP1, TP53, TP53BP1, TPM3, TRAF3, TRAF5, TRAF7, TRERF1, TRIM24, TRIO, TRIP10, TSC1, TSC2, TSHR, TSPAN1, TSPAN31, TSPOAP1, TSSK1B, TXNIP, U2AF1, UPF3B, URM1, USP6, VHL, VPS9D1, WAS, WIPF1, WIPI1, WNT5A, WRAP53, WRN, WT1, WWOX, XPA, XPC, XPO1, XRN1, YBX1, YIPF2, ZFHX3, ZFP36L1, ZFP36L2, ZMYM2, ZMYM3, ZNF232, ZNF276, ZNF292, ZNF331, ZNF521, ZNF750, ZNF814, ZNRF3, ZRSR2, ZYX

Column: 41416_2023_2535_MOESM7_ESM.xlsx-Driver_alterations-Gene
Genes (141): ABL1, AKT1, AKT2, ALK, APC, ARHGEF12, ARID1A, ARID2, ATM, ATR, ATRX, B2M, BAP1, BCL11A, BCL11B, BCL2, BCL3, BCL6, BCL7A, BCL9, BIRC3, BRAF, BRCA1, BRCA2, BRD3, CANT1, CAT, CBL, CCND1, CCND2, CCND3, CDK12, CDK4, CDK6, CDKN1A, CDKN1B, CDKN2A, CDKN2B, CDKN2C, CHCHD7, CHD6, CHEK2, COX6C, CREB3L1, CREB3L2, CSDE1, CSF1R, EGFR, EPHA2, ERBB2, ERBB3, ERCC2, EWSR1, FANCA, FANCC, FANCD2, FGFR1, FGFR2, FGFR3, FGFR4, GNAS, H3-3A, HOOK3, HSP90AB1, HSPA8, IDH1, IDH2, JUN, KDM5A, KDM6A, KDR, KIF5B, KIT, KRAS, LIFR, MACF1, MAP2K4, MAP4K1, MDM2, MDM4, MEN1, MET, MGA, MITF, MLH1, MSH3, MYC, MYCN, NCOA2, NDRG1, NF1, NF2, NFE2L2, NRAS, NSD1, NSD3, NTRK1, PALB2, PAX5, PBRM1, PDGFRA, PIK3C2B, PIK3CA, PIK3R1, PLAG1, PLXNA1, PPARG, PPP2R5C, PRCC, PRDM1, PTEN, PTPN11, RAF1, RALGDS, RB1, RNF213, SEPTIN9, SET, SETD2, SETDB1, SMAD3, SMAD4, SMARCA4, SMARCB1, SOX17, STARD13, STK11, TCEA1, TERT, TFEB, TNFAIP3, TP53, TP53BP1, TRERF1, TSC1, TSC2, U2AF1, VHL, WT1, ZFHX3, ZNF292
